Source: Rummagene, which extracts columns of genes from supplementary tables. Genes are given as human symbols even where the study used another organism, and not in the table's order.

Genes (6): ATP5PF F10 F12 F2 F8 TMEM165
Column: pharmaceutics-16-01052.nxml-Table_3-Sample_Code; pharmaceutics-16-01052.nxml-Table_4-Formulation_Code

Paper: PMC11360779
